Paper: PMC13765333
Source: Rummagene, which extracts columns of genes from supplementary tables. Genes are given as human symbols even where the study used another organism, and not in the table's order.

Column: v1.xml-Table_1-Gene_Symbol
Genes (38): VCPKMT EEF1AKMT2 METTL3 METTL23 TMT1A METTL22 CSKMT METTL2B METTL17 METTL21A METTL4 METTL9 EEF1AKMT4 METTL14 METTL24 METTL18 METTL27 METTL8 METTL15 NTMT1 METTL6 METTL2A NTMT2 METTL26 METTL13 ANTKMT EEF2KMT METTL21C TRMT44 TMT1B METTL5 METTL1 ATPSCKMT METTL16 METTL25 EEF1AKMT3 EEF1AKMT1 ETFBKMT

Column: v1.xml-Table_1-Alternative_Symbol
Genes (19): METTL25 CSKMT TMT1B TRMT44 VCPKMT METTL26 METTL24 EEF2KMT ETFBKMT ANTKMT METTL17 METTL27 ATPSCKMT TMT1A EEF1AKMT3 EEF1AKMT2 NTMT1 EEF1AKMT1 NTMT2
